Paper: PMC4596003 (part 4 of 4)
Gene lists read by software from the paper's tables and supplementary files (Rummagene). Names were converted to human gene symbols, whatever the organism studied; row order is not kept.

Column: NIHMS64791-supplement-Supplementary_data_4.xlsx-Data_4-Unnamed_59
Caption: supported by boundaries of CNAs detected by SNP arrays, confirming 69% of the events (**Supplementary Data 4**)
Genes (1977): AASDH, AASDHPPT, ABCA13, ABCA5, ABCC10, ABCC3, ABCC5, ABCC9, ABCG1, ABHD18, ABHD3, ABLIM1, ABLIM3, ABTB2, ABTB3, ACACA, ACAP2, ACBD5, ACIN1, ACOXL, ACSF2, ACSS2, ACTL6B, ACTN4, ACYP2, ADAM10, ADAM18, ADAM22, ADAM32, ADAMTS19, ADAMTS2, ADAMTSL1, ADAP1, ADARB2, ADCK5, ADCY8, ADCYAP1R1, ADD3, ADGB, ADGRB3, ADGRF4, ADGRF5, ADGRG6, ADGRL3, ADGRV1, ADISSP, ADK, ADORA2B, AEBP2, AFAP1, AFF2, AFF3, AFG1L, AFG2B, AGAP1, AGBL3, AGBL4, AGMO, AGO2, AGPAT3, AGPAT4, AHCY, AHR, AHRR, AIFM1, AK9, AKAP13, AKAP6, AKAP8, AKAP8L, AKAP9, AKT2, ALCAM, ALDH1A1, ALDH1A2, ALG6, ALG9, ALKBH8, AMBN, AMFR, AMPD3, AMPH, ANAPC5, ANGPT1, ANK1, ANK3, ANKFN1, ANKRD18B, ANKRD27, ANKS1B, ANO1, ANO5, ANTXR1, ANXA10, ANXA11, ANXA4, ANXA5, AP2A2, AP3M1, AP3M2, APAF1, APBA1, APBB2, APCDD1L, APOH, APOLD1, APP, ARB2A, ARFGEF3, ARFIP1, ARHGAP12, ARHGAP21, ARHGAP22, ARHGAP26, ARHGAP28, ARHGAP32, ARHGEF1, ARHGEF10, ARHGEF12, ARHGEF9, ARID1A, ARID1B, ARK2N, ARL17B, ARL6IP5, ARLN, ARMC8, ARMH3, ASAP1, ASB5, ASB8, ASCC1, ASCC2, ASCC3, ASH1L, ASIC2, ASRGL1, ASTN2, ASXL1, ATAT1, ATG16L1, ATG16L2, ATIC, ATP11A, ATP13A4, ATP1A2, ATP2B2, ATP2C1, ATP6V0E1, ATP9B, ATRN, ATRX, ATXN1, ATXN2, ATXN3, AUTS2, AVEN, AVL9, B3GLCT, BABAM2, BACE2, BACH1, BAP1, BBS2, BBS9, BCAR1, BCAS3, BCAT1, BCLAF1, BEST3, BET1L, BICC1, BICD1, BICRA, BICRAL, BIVM, BLK, BLM, BLMH, BMP7, BMPR1B, BPGM, BPIFB1, BRAF, BRCA2, BRD7, BRSK2, BSN, BSPH1, BTBD9, BTNL8, BZW1, C17orf67, C19orf12, C1D, C1GALT1, C2CD2, C5, C5AR2, C7, CA10, CA5A, CAB39L, CABCOCO1, CABLES2, CACNA1A, CACNA1B, CACNA2D1, CACNA2D2, CACNB2, CACNB4, CACNG2, CADM1, CADM2, CADPS, CALCR, CALCRL, CALD1, CALN1, CAMK1D, CAMKMT, CAMKV, CAMTA1, CAND1, CAPN12, CAPN3, CASK, CAT, CATSPERB, CATSPERE, CBL, CBLC, CC2D2A, CCDC117, CCDC146, CCDC158, CCDC170, CCDC178, CCDC186, CCDC3, CCDC39, CCDC40, CCDC47, CCDC50, CCDC61, CCDC7, CCDC73, CCDC88A, CCDC88B, CCDC88C, CCDC91, CCDC92, CCHCR1, CCNK, CCNY, CCSER1, CCT3, CD200R1, CD200R1L, CD244, CD2AP, CD80, CD9, CDA, CDADC1, CDC27, CDC42BPA, CDC42BPB, CDC42BPG, CDC5L, CDC6, CDC73, CDH10, CDH12, CDH13, CDH18, CDH2, CDH23, CDK12, CDK14, CDK5RAP2, CDK8, CDKAL1, CDKN2A, CDKN2B, CDNF, CDON, CDR2L, CEACAM16, CELF1, CELSR1, CENPP, CEP112, CEP126, CEP192, CEP250, CEP41, CEP57L1, CERT1, CFAP107, CFAP141, CFAP36, CFAP46, CFAP47, CFAP54, CFAP77, CFAP95, CFDP1, CFTR, CGAS, CGNL1, CHCHD6, CHD1L, CHD2, CHIA, CHLSN, CHMP3, CHN2, CHRAC1, CHRNB3, CHRNB4, CHST12, CHST14, CHUK, CHURC1-FNTB, CIITA, CILK1, CKAP5, CLASRP, CLC, CLCN5, CLDN11, CLEC16A, CLIC4, CLINT1, CLIP1, CLK2, CLMN, CLOCK, CLVS1, CLYBL, CMBL, CMPK1, CMTM4, CMTR1, CNBD1, CNBD2, CNIH1, CNNM2, CNOT10, CNOT12, CNOT2, CNOT6, CNST, CNTN4, CNTN5, CNTNAP2, CNTNAP4, COA1, COBL, COG6, COL12A1, COL13A1, COL1A1, COL20A1, COL21A1, COL25A1, COL4A1, COL8A1, COL9A3, COMMD7, COP1, CORO7, COX15, COX4I2, CP, CPA3, CPA6, CPAP, CPB1, CPD, CPE, CPEB2, CPED1, CPLANE1, CPNE4, CPNE7, CPSF3, CPSF7, CPXM2, CR2, CRAMP1, CREB3L1, CREG2, CRHR2, CRISP1, CRISP3, CRLF1, CROCC, CROT, CRTC2, CSE1L, CSMD1, CSMD2, CSMD3, CSNK1A1, CSNK1G1, CSNK1G3, CSNK2A1, CSPP1, CTBP2, CTC1, CTDP1, CTDSPL, CTIF, CTNNA1, CTNNA2, CTNNA3, CTNND1, CTNND2, CTPS2, CUX1, CXXC5, CXorf66, CYTH4, DAAM1, DAB1, DACH1, DACH2, DACT2, DARS1, DBF4, DCAF10, DCC, DCHS1, DCHS2, DCLK1, DCTN4, DDR1, DDR2, DDX31, DDX54, DECR2, DEFB107A, DEFB130A, DEFB131A, DEFB134, DENND1A, DENND2A, DENND2B, DENND5A, DENND5B, DENND6A, DEPDC4, DEUP1, DGCR8, DGKB, DGKD, DGKG, DHRS1, DHRS4L2, DHX15, DHX9, DIAPH2, DIAPH3, DIDO1, DIP2B, DIP2C, DIS3L2, DISP1, DISP3, DLC1, DLG1, DLG2, DLG5, DLGAP1, DLGAP2, DMD, DMRTC2, DMXL1, DNAH10, DNAH11, DNAH14, DNAH17, DNAH8, DNAI7, DNAJB12, DNAJC11, DNAJC3, DNAJC5, DNER, DNM1L, DOCK1, DOCK2, DOCK4, DOCK5, DOCK7, DOCK9, DOK5, DPP10, DPT, DPY19L3, DPYD, DPYSL3, DRC8, DSG2, DST, DTNB, DUSP16, DYM, DYNC1I1, DYNC2H1, DYRK1A, DYRK2, E2F3, ECM1, ECT2L, EDA, EFCAB13, EFNB2, EGFR, EGLN1, EHBP1, EIF1AD, EIF2AK3, EIF2B5, EIF3H, EIF3J, EIF3L, EIF4E2, EIF4G3, ELAVL3, ELF1, ELK3, ELOA, EMC2, EML4, ENG, ENOX1, ENPP2, ENSA, ENTPD1, EPB41, EPB41L2, EPB41L5, EPHA3, EPHA6, EPS15L1, ERAP2, ERBB4, ERC1, ERC2, ERCC1, ERCC5, ERICH6, ERLIN2, ERMP1, ESCO1, ESR1, ESRRG, ESYT2, ETFBKMT, ETV6, EXO1, EXOC4, EXOC6B, EXOSC10, EXT1, EYA4, EYS, F13B, F2, FABP6, FAM110B, FAM111B, FAM114A1, FAM131B, FAM135B, FAM153A, FAM163A, FAM167A, FAM168A, FAM174B, FAM222B, FAM234B, FAM3D, FAM53B, FAM8A1, FANCD2, FBN2, FBP2, FBRSL1, FBXL13, FBXL17, FBXL20, FBXO3, FBXW4, FBXW8, FBXW9, FCAMR, FCHSD2, FCMR, FDFT1, FEZF2, FGD3, FGD6, FGF12, FGF13, FGF14, FGFR1OP2, FGFR3, FGGY, FHIT, FHL1, FIP1L1, FKBP8, FLNB, FLT1, FMN1, FMN2, FMNL3, FNDC3B, FOSL2, FOXA1, FOXA3, FOXJ3, FOXK2, FOXN3, FOXP2, FRAS1, FREM2, FRK, FRMD1, FRMD3, FRMD4A, FRMD4B, FRMPD4, FRS2, FRY, FRYL, FSIP1, FSTL5, FXN, FXR1, G3BP1, GAB2, GABBR2, GABPB2, GABRA3, GABRB3, GADL1, GAK, GALK2, GALNT13, GALNT17, GAREM1, GAS2L3, GATA4, GATM, GBF1, GCN1, GDA, GDPD4, GEMIN5, GFM2, GFOD2, GFRAL, GHR, GIGYF2, GIN1, GKAP1, GLCCI1, GLI2, GLI3, GLIS3, GLRB, GLS, GLT1D1, GMCL1, GMDS, GMFG, GMPR, GMPS, GNB1, GNE, GNGT1, GNL1, GOLT1A, GON4L, GOSR1, GPATCH1, GPC5, GPC6, GPHN, GPI, GPM6A, GPR12, GPR156, GRAMD1A, GRB14, GREB1L, GRIA1, GRID1, GRIK2, GRIK4, GRIN2A, GRIN2D, GRIN3A, GRIP1, GRK5, GRM4, GRM5, GRM7, GRM8, GSE1, GSN, GSR, GSTM2, GTF2F2, GTF2I, GTF2IRD1, GTF2IRD2B, GTPBP2, GUCY1A2, GULP1, GYS1, GZMA, HABP2, HACD4, HAVCR2, HBG2, HBP1, HCK, HCN1, HCN3, HDAC7, HDAC8, HDAC9, HDIP1, HEATR4, HEATR5A, HEATR5B, HECW2, HID1, HIF1A, HINFP, HIPK2, HIVEP3, HK1, HMBOX1, HMGA2, HMGCS2, HMGXB3, HNF4G, HNRNPK, HOMER1, HOOK3, HORMAD1, HOXC11, HS3ST3B1, HS3ST5, HS6ST3, HSF1, HSF2BP, HSPA1B, HSPA5, HSPG2, IAH1, IDH2, IDO1, IDS, IER2, IFFO2, IFNGR2, IFT140, IFT80, IFT88, IGFN1, IGSF3, IKBKB, IKZF3, IL16, IL17RA, IL17RE, IL1R1, IL1RAPL1, IL1RAPL2, IL23R, IL26, IL2RB, IL31RA, IL38, IL40, IL6, IL6R, IMMP2L, IMMT, IMPACT, IMPG1, INCENP, INO80D, INPP4B, INPP5A, INTS11, INTS8, IPO8, IPPK, ITCH, ITGA6, ITGA8, ITGAE, ITGAV, ITGB5, ITGBL1, ITPK1, ITPR1, ITPR2, JAK2, JAZF1, JPH2, KALRN, KANK1, KANSL1, KAT2B, KAT6A, KAT6B, KAT8, KATNAL2, KAZN, KCNAB1, KCNAB2, KCNB1, KCNB2, KCNC2, KCND2, KCNG4, KCNH1, KCNIP1, KCNIP4, KCNJ12, KCNJ16, KCNJ6, KCNK1, KCNK10, KCNK5, KCNK9, KCNMA1, KCNMB2, KCNQ1, KCNQ5, KCNS2, KCTD2, KCTD3, KCTD8, KDM4B, KDM6A, KHDRBS2, KIAA0232, KIAA0825, KIAA1217, KIAA1328, KIAA1549, KIF13B, KIF16B, KIF1B, KIF23, KIF24, KIF26B, KIF2C, KIF3B, KIF5B, KIF6, KIFC3, KL, KLF12, KLF13, KLF3, KLHDC2, KLHL1, KLHL12, KLHL18, KLRG1, KLRG2, KMT2C, KMT5A, KMT5B, KNOP1, KPNA1, KPNA7, KRAS, KRT8, KRTAP9-3, KRTAP9-7, L3HYPDH, L3MBTL4, LAMA3, LAMA4, LAMB4, LAMC2, LANCL2, LAPTM5, LARGE1, LARP1, LCLAT1, LCP2, LCT, LDHB, LDHC, LDLR, LDLRAD4, LEMD3, LGR5, LHFPL2, LHFPL3, LHX4, LIFR, LILRB1, LIMA1, LIMK2, LIN52, LIN7A, LINGO2, LIPG, LIPM, LMF1, LMLN, LMNTD1, LMTK1, LNPEP, LNX2, LPAR1, LPO, LPP, LPXN, LRCH1, LRIG3, LRIT1, LRMDA, LRP1B, LRP3, LRP5, LRRC4C, LRRC61, LRRC7, LRRTM4, LRSAM1, LSAMP, LSM12, LTBP2, LURAP1L, LUZP1, LYPD5, LYRM4, LYST, M6PR, MACROD2, MAD1L1, MAGI1, MAGI2, MAGI3, MAJIN, MALRD1, MALT1, MAMDC2, MANBA, MAOB, MAP2, MAP2K4, MAP2K5, MAP3K12, MAP3K5, MAP3K9, MAP4, MAPK1, MAPK6, MARK2, MARK3, MAST2, MAST4, MATN2, MBD2, MBD5, MBP, MCC, MCM9, MCPH1, MCTP1, MCU, MDC1, MDGA1, MDGA2, MDN1, ME1, MECOM, MED11, MED13, MED13L, MED27, MED6, MED8, MEGF10, MEGF9, MEIS3, MEMO1, METAP1, METAP1D, METRNL, METTL16, MEX3A, MFHAS1, MGAT3, MGAT5, MGMT, MIB1, MICA, MICAL2, MICAL3, MICU1, MID1, MIDN, MIMS1, MINK1, MIPOL1, MKI67, MKLN1, MLIP, MLLT1, MLLT11, MLXIP, MMP16, MMP20, MNAT1, MNDA, MNT, MOB3B, MOCOS, MOCS1, MOGAT1, MON2, MOV10L1, MPP4, MPZ, MROH2B, MRPL23, MRPL27, MRPL48, MRPS21, MRRF, MRTFB, MSH4, MSH5, MSL2, MSRA, MSRB3, MT-CO2, MT-CYB, MTA3, MTAP, MTFMT, MTIF2, MTMR8, MTOR, MTPAP, MTR, MTUS2, MUC19, MUSK, MX1, MYB, MYBPC1, MYCBP2, MYH10, MYH9, MYLK, MYO10, MYO18B, MYO1B, MYO1D, MYO3A, MYO9A, MYOT, MYOZ1, MYRFL, MYRIP, MYT1, N4BP2, N4BP2L1, NAALADL2, NACAD, NACC2, NALF1, NARF, NARS2, NAV2, NAV3, NBAS, NBEA, NBEAL2, NCALD, NCAM2, NCK2, NCKAP5, NCOA1, NCOA2, NCSTN, NDFIP2, NDRG3, NDST3, NEBL, NECAP1, NECTIN1, NEDD4, NEDD4L, NEDD9, NEGR1, NEK4, NEK6, NEK9, NELL1, NEO1, NET1, NFAT5, NFIA, NFIB, NFIC, NFX1, NFXL1, NGEF, NGF, NHS, NHSL2, NIM1K, NIPAL2, NIPSNAP3A, NISCH, NKAIN1, NKAIN2, NKAIN3, NLGN1, NLRP12, NMNAT2, NMT2, NMU, NNMT, NNT, NOD1, NODAL, NOP58, NOTCH1, NOX4, NOX5, NPAS3, NPFFR2, NPHP1, NPLOC4, NPM1, NPRL3, NR6A1, NRBP1, NRG1, NRG2, NRG3, NRIP1, NRXN1, NRXN3, NSD1, NSG2, NSL1, NSUN6, NSUN7, NTM, NTN1, NTRK1, NTRK2, NTSR1, NUBP1, NUCKS1, NUDC, NUDT2, NUMB, NUP133, NUP188, NUP214, NXPH1, NXPH2, ODAD1, ODAD2, OGDH, OGG1, OPA1, OPCML, OR2L13, OSBPL1A, OSBPL5, OSBPL6, OSBPL9, OTOP1, OXR1, P3H2, P3H4, PACRG, PAH, PAK2, PAK4, PAN3, PAPOLG, PARD3, PARD3B, PARP4, PARVB, PAWR, PAX5, PBRM1, PBX1, PC, PCCB, PCDH15, PCDH9, PCGF2, PCID2, PCSK5, PCSK9, PDE10A, PDE1C, PDE3B, PDE4A, PDE4D, PDE4DIP, PDE7B, PDGFC, PDGFRL, PDILT, PDS5B, PDZD2, PDZK1, PDZRN4, PEAK1, PEBP4, PELI2, PEPD, PEX5L, PFDN1, PFN1, PGAP2, PGLYRP1, PGLYRP2, PGM2L1, PHACTR1, PHACTR3, PHACTR4, PHF8, PHIP, PHKB, PHRF1, PHTF2, PI4KA, PIBF1, PID1, PIEZO2, PIGL, PIK3C2A, PIK3C2B, PIK3C2G, PIK3CD, PIK3R1, PIK3R5, PIKFYVE, PIP4K2B, PIP5K1B, PKD1L1, PKHD1, PKIA, PKIG, PKNOX2, PKP1, PKP4, PLAT, PLBD1, PLCB1, PLCB4, PLCG2, PLCH1, PLCXD3, PLD1, PLD5, PLEKHA2, PLEKHA7, PLEKHA8, PLEKHG7, PLEKHM1, PLEKHS1, PLOD2, PLPBP, PLPPR1, PLXDC2, PMCH, PNPLA1, PODXL2, POLB, POLD3, POLH, POLR1D, POM121, POMGNT1, POU2AF1, POU2F2, PPA1, PPA2, PPAT, PPFIBP1, PPM1E, PPP1R16A, PPP1R16B, PPP1R17, PPP1R9A, PPP2R2A, PPP2R3A, PPP3R1, PPP4R1, PPP6R3, PRDM5, PRKACB, PRKCA, PRKCH, PRKD1, PRKD2, PRKDC, PRKG1, PRKN, PRMT1, PRMT3, PROSER3, PRPSAP1, PRR3, PRR5L, PRRX1, PRSS3, PRTN3, PRUNE2, PSD3, PSEN1, PSMG4, PTAR1, PTBP3, PTCD3, PTCHD4, PTK2, PTPA, PTPN1, PTPN12, PTPN13, PTPRB, PTPRD, PTPRG, PTPRN2, PTPRO, PTPRR, PTPRT, PUDP, PUM3, PUS10, PWWP2B, PXDN, PXN, PYM1, QRSL1, QSER1, QTMAN, R3HCC1L, R3HDM1, RAB11FIP1, RAB22A, RAB27B, RAB28, RAB3IP, RAB40B, RAB5B, RABGAP1, RABGAP1L, RABL6, RACGAP1, RAD51B, RALGAPA1, RALGAPA2, RALGAPB, RALGPS1, RALYL, RAPGEF4, RAPGEF5, RARA, RASAL1, RASAL2, RASSF8, RBBP6, RBFOX1, RBFOX3, RBL1, RBM14-RBM4, RBM33, RBM39, RBM5, RBMS3, RC3H1, RCN1, RDX, RECQL5, REL, RELN, REPS1, REPS2, RERE, RET, RFC3, RGL4, RGPD2, RGSL1, RHBDL2, RHOBTB1, RIMS1, RIMS2, RIN2, RIPK2, RIPOR2, RIPOR3, RMDN1, RMI1, RNASE11, RNF111, RNF114, RNF121, RNF145, RNF150, RNF180, RNF34, RNF43, RNGTT, RNLS, ROBO1, ROBO2, ROCK1, ROR2, RP1L1, RPA2, RPH3A, RPH3AL, RPL37A, RPRD2, RPS6KA4, RPS6KB1, RPS6KC1, RRBP1, RSL1D1, RSPH9, RSPRY1, RSRP1, RTF2, RTN4IP1, RUNX1, RUNX3, RUSC2, RXYLT1, RYR1, SACK1E, SAE1, SALL2, SAMD12, SAMD14, SAMD5, SASH1, SAXO1, SAXO6, SBF2, SBNO2, SCAF4, SCAPER, SCEL, SCFD1, SCGB2B2, SCMH1, SCML2, SCN8A, SCNN1G, SCRIB, SCYL2, SDCCAG8, SDHB, SDK1, SDS, SEC63, SEL1L3, SELENOP, SELENOT, SELPLG, SEMA3A, SEMA4D, SEMA6D, SENP7, SERHL2, SETBP1, SETD2, SETD3, SETD7, SETX, SF3A1, SF3B3, SFMBT1, SFSWAP, SGCA, SGCD, SGCG, SGCZ, SGK3, SGMS1, SGPL1, SH2D1B, SH2D4A, SH2D4B, SH3BP4, SH3GL2, SH3RF2, SHANK2, SHC4, SHD, SHKBP1, SHOC1, SHPRH, SHROOM2, SHROOM3, SHROOM4, SIK3, SIN3A, SLAIN1, SLC11A2, SLC12A2, SLC14A2, SLC15A1, SLC16A10, SLC17A1, SLC19A3, SLC1A3, SLC20A2, SLC22A12, SLC22A3, SLC24A2, SLC24A5, SLC25A12, SLC25A16, SLC25A21, SLC25A28, SLC25A53, SLC26A11, SLC26A2, SLC26A4, SLC2A13, SLC30A7, SLC35D4, SLC36A4, SLC38A10, SLC38A4, SLC38A8, SLC39A10, SLC39A11, SLC39A14, SLC3A2, SLC60A1, SLC6A18, SLC6A5, SLC71A2, SLC8A2, SLC8B1, SLC9A7, SLC9A8, SLC9A9, SLC9C2, SLCO5A1, SLFN5, SLFNL1, SLIT2, SLITRK4, SLMAP, SMAD4, SMAP1, SMARCC2, SMARCD2, SMC5, SMCHD1, SMG1, SMG6, SMIM14, SMOC2, SMS, SMYD3, SND1, SNTA1, SNTG1, SNX13, SNX27, SNX30, SNX9, SOCS4, SON, SORCS1, SORCS2, SORCS3, SORL1, SORT1, SOX5, SOX6, SP4, SPAG1, SPAG16, SPANXC, SPAST, SPATA13, SPATA6, SPATS2, SPATS2L, SPDYE3, SPECC1, SPEN, SPHKAP, SPIDR, SPINK5, SPIRE1, SPOCD1, SPOCK1, SPOCK2, SPSB4, SPTB, SPTBN1, SPTBN4, SRGAP1, SRGAP2, SRPK1, SRPK2, SS18, SS18L1, SSC5D, SSH2, SSPN, SSTR5, ST18, ST3GAL6, ST6GAL1, ST6GALNAC6, ST8SIA2, ST8SIA6, STAC2, STAG1, STARD13, STARD3, STEAP1B, STEAP2, STEAP3, STK3, STK32B, STK4, STOX2, STPG2, STRBP, STS, STX3, STXBP4, STXBP5L, SUCLG2, SUCO, SUDS3, SUGCT, SULT6B1, SUMF1, SUN3, SUPT3H, SUSD2, SVOPL, SWI5, SYCP1, SYDE1, SYNC, SYNCRIP, SYNE4, SYNPO, SYNPR, SYT2, TACC2, TADA2A, TAF4B, TAF8, TAFA2, TAFA5, TANC1, TANGO6, TARBP1, TARS1, TASP1, TBC1D1, TBC1D10A, TBC1D12, TBC1D16, TBC1D22B, TBC1D30, TBC1D31, TBC1D5, TBC1D7, TBC1D8, TBCCD1, TBCD, TBCEL, TBL1XR1, TBX19, TBX4, TBXAS1, TCAP, TCF12, TCF20, TCF4, TCF7L1, TCF7L2, TDRD1, TEAD1, TECPR2, TECRL, TEF, TEKT5, TENM2, TENM4, TENT5A, TEP1, TERF1, TESPA1, TET1, TEX11, TEX15, TFDP2, TFEC, TFR2, TFRC, TGIF1, TGM2, THADA, THOC1, THOP1, THRAP3, THRB, THSD4, THSD7A, THSD7B, TIA1, TIAM1, TIAM2, TJP2, TLE3, TLR5, TM9SF4, TMC1, TMCC1, TMCO4, TMEM108, TMEM117, TMEM120B, TMEM128, TMEM132C, TMEM132D, TMEM156, TMEM170B, TMEM217, TMEM248, TMEM26, TMEM39B, TMEM51, TMEM94, TMOD3, TMPRSS15, TMTC2, TMUB2, TNFRSF21, TNIK, TNKS, TNRC6B, TNS3, TOMM40L, TOR1AIP2, TOX3, TP53, TPCN1, TPK1, TPO, TPRX1, TPST1, TRAF1, TRAK1, TRAP1, TRAPPC9, TRDMT1, TRHDE, TRIM2, TRIM24, TRIM66, TRIM67, TRIO, TRIOBP, TRMT10C, TRNP1, TRPM1, TRPM3, TRPM4, TRPM8, TRUB1, TSHZ2, TSKS, TSPAN15, TSPAN3, TSPAN5, TSPAN8, TSPEAR, TTC13, TTC21B, TTC28, TTC7B, TTF1, TTLL10, TTLL11, TTLL9, TTYH1, TUBGCP2, TUFT1, TULP3, TULP4, TWSG1, TXLNA, TXNDC12, TYK2, TYRO3, TYW1, UBA2, UBE2D3, UBE2D4, UBE2E3, UBE2G1, UBE2K, UBE2R2, UBE3C, UBE4B, UBQLN1, UBR4, UBXN7, UCKL1, UGGT2, ULK4, UNC45B, UNC5D, UNKL, UPF1, UPF2, UPK3B, URAD, URI1, USH2A, USP28, USP40, USP44, USP48, USP50, UST, UTP23, UTRN, UXS1, VAPB, VARS2, VAV3, VCL, VDAC1, VDAC3, VEGFB, VMP1, VOPP1, VPS13B, VPS50, VPS8, VRK1, VSNL1, VSTM2B, VWA8, VWC2, WASF3, WBP11, WDR37, WDR7, WDR70, WDR93, WIPF2, WIPF3, WNK1, WNT5B, WSCD1, WWOX, WWP1, WWP2, WWTR1, XKR4, XKR6, XPO4, XPO7, XPR1, XRN2, XRRA1, XTBD1, YAP1, YLPM1, ZBP1, ZBTB20, ZBTB40, ZBTB44, ZBTB8A, ZC3H13, ZC3H18, ZC4H2, ZCCHC14, ZCCHC17, ZCCHC3, ZCCHC7, ZCWPW2, ZDHHC11, ZDHHC14, ZDHHC24, ZDHHC3, ZFAT, ZFHX2, ZFHX3, ZFP64, ZFYVE27, ZFYVE28, ZMAT4, ZNF134, ZNF165, ZNF197, ZNF217, ZNF235, ZNF254, ZNF264, ZNF337, ZNF341, ZNF346, ZNF365, ZNF385B, ZNF407, ZNF415, ZNF417, ZNF438, ZNF48, ZNF492, ZNF497, ZNF521, ZNF527, ZNF536, ZNF541, ZNF568, ZNF585A, ZNF618, ZNF649, ZNF664, ZNF674, ZNF675, ZNF680, ZNF710, ZNF736, ZNF787, ZNF804A, ZNF805, ZNF839, ZNF90, ZNF98, ZNF99, ZNRF1, ZNRF3, ZPLD1, ZSCAN5A, ZWILCH
